Gene lists read by software from the paper's tables and supplementary files (Rummagene). Names were converted to human gene symbols, whatever the organism studied; row order is not kept.

Genes (7): NOS1 POMC PTGDS SLC13A4 SLC16A8 SLC1A6 SLC6A13
Column: animals-15-00502.nxml-Table_2-Gene_Name

Paper: PMC11852300
